Paper: PMC9330219 (part 3 of 7)
Source: Rummagene, which extracts columns of genes from supplementary tables. Genes are given as human symbols even where the study used another organism, and not in the table's order.

Column: DataSheet2.xlsx-Table_S6-Table_S6_Significantly_differential_genes_in_A549_cells_treated_with_proline_compared_with_the_A549_cells_Group_1
Caption: Click here for additional data file
Genes (2309): RBM3, ZNF800, NUS1, MYO5A, AFAP1, RPLP1, IPMK, HAUS6, MED15, CD37, PTPRA, TXNDC12, BTAF1, MYO10, EXOSC10, MAMLD1, CUEDC1, XRCC5, LDLR, MTURN, PHLDB3, FBLN1, NFE2L2, ELF3, PIP4P1, SRC, TMEM59, GPC1, SCO1, DNTTIP2, AHRR, SFT2D2, BCLAF1, CSGALNACT2, TTK, B4GALNT1, NOL11, TPM2, RPL9, CEMIP2, EPS8L2, MZT2B, RBM14, ADRB2, MFSD12, SLC1A5, VEZT, FOXC1, ATRN, TNFSF9, NSD2, TNFRSF10D, DDX24, RBM28, QKI, ARHGAP35, UQCRB, CACHD1, MIA3, HTATIP2, TCEA1, PITPNA, PRSS23, MLEC, USP1, ATL2, NDUFB7, STX4, DYNC1I2, EIF2AK1, NHS, EPHB4, TOMM34, DHFR, ORC5, FAM162A, GALNT9, RPL13A, ARHGAP27, RAB3IL1, ERI1, NDRG1, POLI, RIOK3, LY6K, POLR3A, AHCYL1, DDX21, BRCA1, ACSS2, ZMYND11, ITM2C, NCAPG, FDXR, NUP43, MBD2, DDX54, PHLDA1, AASDHPPT, MAP7D1, CUEDC2, POLR3G, SLFN5, POU2F1, NUP88, CHCHD1, BZW1, CASP7, MAP4, FAM89A, BUD31, PDLIM5, TRAF7, SMURF2, MYO9A, DARS2, LZTS2, FNBP4, PWP2, MAGEF1, BIRC7, TMEM40, RNMT, SENP3, RIF1, MBP, RPS20, FKBPL, ZNF160, LTN1, CHD5, NAT14, TRIML2, DFFA, TRAF4, AR, WDR36, GSK3B, CCDC85B, CEBPB, DNAJC7, CDK17, AFDN, PHOSPHO1, RPS21, TOMM7, EIF5AL1, NT5C3A, EDN1, RPL36, CDC14B, TNRC6B, PSME3IP1, SLC2A1, TECPR1, FNDC3B, PHF6, MRPL34, ME2, WSB1, TTL, ABRAXAS2, RPF2, KREMEN2, CCDC91, PICALM, EID1, BLZF1, SERPINB8, TRIM67, ZNF142, VPS36, BUB1, DSP, GNG12, TAX1BP1, TRIP13, MCTS1, ULK3, TMA16, PTPRS, NOC3L, LSM10, EXOSC9, SIRT1, CCNY, DKK3, MTRR, DOHH, MLF2, AKR1B1, LRRFIP1, CTSV, RPS6KA1, NT5C3B, POFUT4, LAMTOR4, ISCU, P4HA1, GSDMD, PHETA1, CTSL, SLC16A9, WDR48, TRIM16, RNF7, PSMA7, SF3A1, SMS, ADAMTS1, CCDC85C, GLTP, PCYOX1, ZNF71, MVK, PALLD, CYP4V2, CEP57, RPL24, CSTF3, NLGN2, SEM1, PABPN1, HBEGF, MAN2A1, KLF13, BMAL2, ZNF75A, EHD3, MTHFD2, ATE1, CTDSPL, NUB1, SEPTIN10, SOX18, BCAT1, SYT12, TPX2, NR2C1, RC3H1, SCRN1, GNPTAB, EDF1, FAM107B, CTTNBP2NL, SGK1, BIN1, MRPS10, SMC6, EIF3CL, SH3D19, MRPL28, LAMA5, TIMM13, MIB2, OSBPL9, PTCD3, SYNPO, PRNP, FSD1L, AKT2, BNIP3L, PTPRD, GMIP, AIFM1, SLC6A15, PSMB9, APP, RRBP1, ERMARD, CGN, STARD8, POLR3H, UBE2D1, COX6A1, VAMP3, CEP41, PDCD2L, CYTH1, NUP54, PRKAA2, METRN, IQCB1, TMOD3, COX14, N4BP2L2, SLC33A2, ICE1, BCL10, TNFAIP2, SPRY4, PSMB5, NUP188, BAD, POLG, HPSE, SERPINE2, TFEB, KIRREL3, NTPCR, RPS19BP1, ELK3, RBL1, MAP1B, PAICS, MYL6B, LYPLA2, RUMY1, IGF2BP2, ANLN, PROSER2, MAP3K11, SKIC2, SLX9, RSL1D1, SEPTIN7, SOD1, MEAF6, WTAP, COPA, STMN1, ARHGAP31, RPL11, EIF3J, WARS1, JUN, CNTNAP3, ODF2, FEN1, CALM3, PAQR7, KIAA1549L, WASF2, ANXA6, CALCOCO2, GALK1, TTLL4, PLK2, UBE2M, CARS1, CAMSAP2, NAT10, DOCK5, HPCAL1, SNPH, KLF7, ELOA, CTNNAL1, ASPHD1, TPGS2, SLC1A4, ARFRP1, RANGAP1, NPTXR, CNP, KRT7, TP53I3, FZD2, NRAS, STPG1, NBR1, PSMC3, KPTN, XPNPEP1, UPK3B, PMS1, SH3KBP1, FLNB, DIS3, RANBP2, ATAD1, CCT2, NRARP, TBC1D8, AEN, GPS2, PLK4, CAPN5, LNPEP, SPTLC2, AKT1S1, SLC25A6, MORC4, SIRT7, ABITRAM, EPC2, SMC2, XPO7, TRIO, KLF5, ACAT2, SOX12, TXNDC11, RPS29, PABPC1, FDFT1, TUBGCP3, PSRC1, SSNA1, MITF, MFGE8, RABL6, LPP, STK16, OLFM1, SINHCAF, PIK3C2B, ZPR1, ID3, ZNF449, PPIA, THRA, ZNF787, DENR, MICA, EPHA2, TNFAIP1, DNAJB1, TMEM106C, NXN, ABHD8, EPRS1, MAP4K3, YIF1B, ZNF280C, TRERF1, ANXA11, CTBP2, BTF3L4, PUM3, PRPF40A, APRT, RCC1L, GLRX5, SLC31A1, AHNAK, SDC1, SOX9, IARS1, HJURP, NUDT16, MAPK1, ABCE1, FAR1, TOMM20, PLXNB2, PHLDA3, ATXN7L3, ALAD, ATP6V1A, SUPT16H, DDX50, RARG, MVP, NR1H2, SMC5, PAN2, MYADM, CSNK1G2, ARMCX3, NCAPH, YWHAB, NME4, ARCN1, ATP5F1E, GNPNAT1, KLF3, ASPM, RPS26, ITGA6, SLC35A5, DNAJC2, TMUB2, SLC9B2, STK36, PGPEP1, FKBP8, NOP58, ZNF518A, REXO5, POLE4, PARP4, ACACA, MBTD1, SMO, RPL31, HECW1, MSRB1, PHC3, FAM216A, IGFBP4, OGFRL1, PPP4C, TRIB1, FIGNL1, ENTPD7, UBAP2, IRF3, AURKAIP1, H2AC6, SRGAP1, MICOS13, FARSB, ADGRE1, SPR, MPC2, GTPBP4, ZDHHC18, IDH1, UFM1, WDR1, GET4, COL6A1, MT1E, UBA2, REPS1, ARID2, SERTAD3, PLEKHH3, CORO1C, RPL4, BICD2, PTPA, SH2D4A, S1PR5, PTPRF, SP1, SGPL1, VLDLR, IFIT1, YTHDF2, INPPL1, CD2BP2, ADPRHL1, PFKM, CEBPD, CENPE, CREB5, GARS1, ITPRIP, WDR75, ADK, XPO5, ZDBF2, KSR1, SRM, ENTPD4, TIMM8B, GAMT, MYC, YEATS4, HMGCR, AXL, ZBTB40, CKAP2, MMP2, ATP5F1A, COL4A2, CDR2L, TMEM43, PHLPP1, RAP1B, HAVCR1, GNB2, TUBA1A, LRRC58, RPL39, WBP4, RPL41, JOSD2, RBMS1, CCDC59, NFIB, MVB12A, CAPZA1, SPACA6, ERBB2, CYBA, MYDGF, GPT2, MRPL12, GTF2H3, AP3B1, HSP90AB1, POLR3C, TRNP1, SCAF8, CUL2, CAPRIN1, CDK5, NOP10, NAA38, IFI35, RHBDL3, CCNA2, CAMK2G, TRIM33, GUF1, HSD17B14, TUFT1, ARPC5L, EPB41L2, ZNF638, PRR11, LMNB2, GABPB1, PI4KB, CPSF1, IL22RA1, HPRT1, CNOT10, TLE3, NDUFB1, GPI, ATF4, RELA, CBX4, PPIF, DHX37, NACC1, PARP10, SCRIB, RUNX1, MAN2B1, SBDS, ST6GAL1, ZBTB7B, ATP11B, NUDT14, RILPL2, SLC25A1, EIF5A2, UAP1L1, ZBED8L, IQGAP1, TPM3, SLC29A4, RPL35A, HGH1, CREB3L2, RPS19, PPRC1, NCKAP5L, MYO18A, SECISBP2, CEP95, SSB, DPAGT1, DDX52, AAMP, NOB1, MAP2K7, MED1, DDX60L, FCF1, SF3B4, SGTB, DESI1, PNKD, DCAF16, PSMD3, DDX20, RNPS1, FMNL2, CHD1, ERBB3, ERO1A, GPRIN2, CHD7, CKS2, AGFG2, LAMTOR1, MASTL, NUP37, POM121C, SBNO1, AGRN, CCDC6, KIF4A, DPYSL2, RAB11FIP2, CASTOR2, ICAM1, MARCHF7, STAC, CNTNAP3B, C1QBP, PPP1R14A, TAF1, DCAF4, ALOXE3, LARP6, ZNF146, UACA, CD320, NOP56, SIRPB1, AKR1B15, MARCHF4, NUP50, SYNCRIP, PITPNB, PADI1, B4GALT1, GCNT2, LLGL2, CYP1B1, SPAG5, ZNF219, NDUFAF8, TAOK1, ZNF587B, HSPA13, EIF2S1, CDCA7, REV3L, DEDD2, SLC6A6, PDIA4, E2F6, SORD, BNIP3, RAD18, SYT15B, DOCK6, FCHO1, XBP1, AHCTF1, SEC23B, CEP104, IPO13, PDE12, FBXO2, KMT2C, UHMK1, ACBD6, SLC25A3, DUT, NIFK, STK26, ZNF777, EIF5A, GNG11, GYS1, CNTNAP3C, BCL3, BCOR, RSL24D1, LRFN1, MCL1, RARS1, ODC1, BIRC5, LGALS3BP, EXOC1, SGK2, PLCB4, TGFB1, KLHDC3, GLIS2, CNOT9, UBTD1, MTHFD1L, PRKD2, ADGRL1, TBC1D17, TXLNG, TP53BP2, RDH10, F2RL2, NEDD8, DDB2, PARVA, KPNA4, SPTLC1, ECT2, TMEM161A, UNKL, THUMPD1, SERF2, IFT38, FAM161A, FBXW5, MSX1, XPO4, PABPC1L, PHLDB2, CEP192, MYO1E, COL7A1, PACSIN3, LATS1, PLCXD1, GGT7, PAFAH1B3, NCF2, PNPLA6, HSPA2, UFL1, GALNT13, TOMM70, WNK1, SAC3D1, MRPL35, FSCN1, CHAMP1, CD164, FBXO5, TWIST1, CAPN1, FRK, MRPL1, DCAF13, RBM25, BAZ1B, RLF, BICRAL, PLOD2, CSNK2A1, ATP2B4, ACTB, USP36, PCYT1A, UBAP2L, DUSP23, KIF14, POGZ, SLC26A6, AMPD3, LRRC8D, RBBP6, NUCLEOLIN, SHB, ZNF480, ZC3HAV1L, RASA2, PPP6R3, ECSIT, CAV1, SPEN, KLF10, S100A11, WDR6, ZFP36L1, NIBAN2, CEP68, MNX1, FADD, TEX264, SFXN5, MRPL14, BASP1, LRRC8B, RPL37A, UQCR11, PDCD6IP, FEZ2, CNPPD1, OSBPL8, AP3M1, GDI2, NEXN, GPRC5B, WBP2, MCM4, KIFAP3, DDX18, FRMD6, TSC22D4, H3-3A, NOLC1, SLCO1B3, RANBP6, CDK6, CD99L2, FZD6, TBC1D10A, RPL37, ALMS1, LRPPRC, HNRNPU, TAF4B, ERI3, DIAPH3, TCP1, NEU1, SLC27A5, FGD6, TADA2A, WWC1, DPYSL3, ARFGAP1, MRPS12, PAM, IFI6, ARHGEF28, ATRX, CEP170, STIM1, PCM1, RRAGA, PSMF1, NDUFB3, TIPARP, BMPER, CLIC4, ITPA, TCEAL4, PLD3, FGFR1, WDR3, RASSF2, PARD3, DOCK7, ZNF511, TEDC2, NEIL3, EML3, ZBTB21, PSPC1, ARID3B, METTL14, UHRF2, MAP9, HSBP1, B4GALNT4, C8orf82, USP47, APPL1, UROD, ATG101, CLU, PSMG1, CD38, COPS3, ATIC, TXNRD2, SLC41A2, SH3PXD2A, NUDT1, VSIR, IL11RA, ZBTB33, NME3, H4C9, RILPL1, PTAR1, FSTL1, TOP1MT, BDP1, DENND4A, SNW1, CMIP, GTPBP10, SRSF6, GXYLT1, SNX10, CCNL1, ITGB1BP1, COBLL1, FOXN2, GADD45A, AFF4, MAP4K2, DUSP1, PEX6, SLC39A7, NUP155, KRT10, RPS27A, TLE5, FNBP1L, CD274, UQCC2, NUDT3, DTL, KDM4B, NR2F6, MAPKBP1, N4BP2, PRDX1, PTBP1, TRIT1, QARS1, SIGIRR, GOLGB1, NR0B1, HYAL2, SLC26A11, KNL1, PCK2, TLK1, DMPK, H2BC11, OLFML2B, SELENOH, ZNF205, FAM135A, MSN, CDKN2C, CENPX, UTP14A, GCSH, SAMD4A, ERBIN, MKNK2, ASAP1, KIF18A, JCAD, VPS35, PGP, CAPNS1, MSMO1, VPS37D, RSKR, RRN3, NHP2, PHKB, PLCXD2, ALDH3B1, PGAM5, SPC24, EIF3E, TMEM268, ICMT, SRSF1, RPS28, EFR3A, ARPC3, MLLT3, LRRC45, RHOV, CLPTM1, XPOT, PILRB, NR1D2, KAT7, CENPB, TARS1, PRMT5, SLK, ANKRD36B, MAP3K20, CYB561A3, UBA6, NOP9, NID2, SOCS2, APBB3, RAB29, MUC13, RGPD5, NECAP2, SKA1, COPB1, STAT3, TRPM7, GNA11, HEG1, KIF20B, ANKRD27, PLEKHG4, TIMM10, LARP4, TUBE1, SUSD2, PTPN13, FAM13B, TROAP, TBX18, RAP1GAP, CTSD, CBLL1, RNF145, IKBKE, POLD3, DNM1, SRPK1, SEC61B, ABCB6, ERP29, TTF2, CADM4, APLN, MAP2K3, SUN2, CRIM1, HNRNPD, ATP6V0B, HAUS3, ARHGEF16, TPR, PFDN6, EIF5B, HOMER2, GREM1, MRPL43, TJP1, BABAM2, RALGAPB, PIN1, CENPT, CD24, SRP72, BHLHE40, CHTF18, KLF6, UBE2Q2, MYL6, NUP58, LARS1, ETS1, KANK2, SIPA1, TMEM69, IRAK1, GNL2, PSMB6, TRIAP1, PPP1R12A, IBTK, RAB26, DDX6, HCFC1R1, ASXL1, BTBD1, IGFBP3, COX17, EIF3M, CACNG8, GDF15, ROMO1, POT1, SOWAHD, NAA20, HSPBP1, ALKBH4, IFI27L1, VMA21, CDC42EP4, VASN, COX7C, SOCS3, SLC38A1, ACSF2, SNRPB, DRAP1, ERRFI1, MARCKS, MDM4, SSR3, TAF9B, OAS3, MRPS35, RBBP8, BRD7, VAT1, STK11, TRAF1, ZNF462, MPST, TTC7A, PLAAT3, AP1M2, ENAH, SNX9, TMEM33, SF3B1, TSPO, OLA1, ACOT9, MIOS, FAT4, HEXIM1, LZTR1, TIMM17A, HERPUD2, CHEK1, ERF, TNPO1, SLC2A12, SHTN1, CYB5A, TYSND1, SETX, CCBE1, MPHOSPH10, CNTNAP1, ANXA3, NHSL3, ACTR3, CNPY3, PPM1H, S100A6, LTBP4, EVA1B, FAM222A, KDM4C, RSPO3, COASY, RAB5A, RAD9A, SMTN, NHLRC2, CITED4, LRRC40, CXXC5, CEP152, DEK, EIF2S3, EOGT, OGA, LSR, PKN2, EHMT2, CASC3, TUBG1, USF1, MAP2K2, UBLCP1, GALNT2, TMEM181, PNPT1, CENPA, NPAT, SRSF9, FUBP1, ATAD2, KDM1B, SNRPD2, TTC19, SEC31A, NMRAL1, HDGFL2, ENC1, TAPBP, SPG11, SLC2A6, UAP1, POLR2A, EIF4H, DUSP7, ZNFX1, EGFR, UBE2Z, SVEP1, CRNKL1, ELF4, BUB3, MEA1, UNC45A, UBXN1, PHF1, SERPINE1, NIPSNAP2, ATAD5, COMMD5, LFNG, NAA15, TKT, NPR3, PSAT1, TPM4, CENPF, ANKRD18A, POLR2E, RAB27B, THAP3, SIRPA, SMCHD1, NCOA4, LDB1, NACC2, POP7, SRFBP1, STARD13, FDPS, HINT1, STX10, RUSC1, ARRDC3, EBP, PANK1, NAV3, SET, EIF4A2, ZNF185, GOLGA2, RPL8, VCL, APH1A, NHERF2, TTYH3, CBR1, TES, DIDO1, SDE2, RBMXL1, PCNX4, ACSL4, LPCAT2, CCDC112, SMAD6, KLHDC7A, SLC67A2, EIF3A, UTP15, TFPI, AIP, TAP1, RFWD3, LRRC8C, ALDH3A1, LBR, TRIP11, RNF138, PSENEN, ZMYND8, GRPEL2, COG5, OPN3, ORMDL3, C1R, LTBR, TMEM141, MICB, IFI27L2, THAP12, CEP290, RIOK2, FANCI, PPL, OCIAD1, USP8, ZNF428, ABCA1, SYNM, LRP5, IRF2BPL, IFT74, AVPI1, ESYT2, RBFA, NEDD4L, RPAIN, INHBB, OST4, SAPCD2, TWF1, YWHAZ, NPM1, ZNF513, TARBP2, ENDOV, SAV1, CLOCK, RELB, NDUFA1, IGF2BP3, STK17A, TNS3, PAK2, ECPAS, ARHGAP29, PPIL4, FKBP2, SCAF11, SRSF11, STAG2, SMC4, RHBDD2, PDAP1, COX5B, ELOF1, CCDC14, SEH1L, TXN, CCDC28B, LRRFIP2, BMS1, CEP55, HSPA9, MRPL51, UQCC5, CNOT4, OBSCN, DSG2, ADAMTS6, HS1BP3, ZNF770, RIPK4, EBPL, GABPB2, AKAP1, FAABTP, IPO7, INA, NIBAN1, TUBA4A, SCAND1, C19orf47, PGRMC1, POMT1, BNIP2, STYXL1, RAB3D, PGM1, PCDH7, HMG20B, DMAC2, CCDC88A, ATP5MC3, PDK1, UTP20, IGSF8, SCPEP1, NEDD4, DNAJC5, UTP4, GTF3C3, TGFBR3, DARS1, MCRIP1, NEK7, CEBPZ, COL18A1, ORC3, LEMD2, ZNG1C, CD44, KIF3C, GPCPD1, IFT80, TUG1, KEAP1, NMD3, EREG, DMTF1, ID2, ITGAE, ABCC4, ANK2, RC3H2, HOMER3, SHOC2, ARL4C, SSBP3, ANKRD9, QPCTL, SLC19A1, TSPAN9, EIF4G2, FADS1, RPS11, SLC16A6, HTRA2, B3GNT5, SERTAD2, NRG1, SSBP4, TRAPPC3, RTF2, MRPL27, MICAL2, PRCP, POLR2L, CSF1, KDM3A, SIVA1, KIAA2013, RPL39L, CCAR1, KIF11, SPATS2L, SARS1, TMEM179B, AIDA, ASPNAT, SUPT3H, ST3GAL5, PXK, RPL36AL, HSPA1A, CRTAP, IQGAP3, PRRC2C, MBOAT7, HSPD1, MIX23, KIFC3, GPRC5A, PEPD, DUSP5, FADS2, DNASE1, CNNM2, TASOR2, ADORA2B, ZDHHC2, RFX3, SACS, KREMEN1, LAMB2, TMEM9, WDR35, IMPA2, DBP, ENTREP3, SERTAD1, DIXDC1, TGS1, XRCC3, LPCAT1, GSN, HHIPL2, CEP135, MRPS21, PYGL, CFLAR, MRPS26, TMEM160, KAZALD1, SLC61A1, OGFOD3, FERMT2, EPG5, AOPEP, TMEM230, SUCO, INSIG1, MINK1, CD59, ARRDC4, TMBIM6, ARFGEF3, RNF181, GPX1, ZNF618, P3H3, TMEM132A, CIB2, SCARA3, SEMA7A, YBX3, TAF9, ATP5IF1, OXSR1, GRB10, ZRANB2, PRDX3, TMEM109, RASA1, CPT1C, DNAJC10, DIAPH2, UTP25, DTYMK, FASN, BAG3, SERPINB1, BAK1, SEPTIN2, TMEM81, SOCS5, MGST1, GCFC2, SLC30A7, LPIN1, MRPL52, ZCCHC8, TMED9, ZC3H13, SF3B3, CPM, PFDN5, GADD45GIP1, SNX5, DDAH1, ASNS, CSNK2A3, OAZ2, ELOB, TGFBR1, PRKRIP1, ZGPAT, SRGN, HS6ST1, UQCR10, ANTXR1, RUFY2, ULBP1, ACTG1, PLEKHA1, DPM3, GOT1, CASP2, SLC2A4RG, ANKRD11, TPD52L2, RPS6KA4, RASSF7, DNPH1, CBX6, DOCK4, BCAP29, DDRGK1, JAKMIP3, PCID2, RAB1A, DUSP8, USP25, IRS2, NARS1, PRDM4, SLC25A24, BEX3, NSDHL, H2AJ, BLVRB, TRIR, PLOD1, ADAMTS15, SLC4A2, SPRYD4, SMC3, CFAP97, ZNF316, GAS2L1, CDV3, VPS51, UTP6, SHMT1, SNX8, ZNF469, CYP51A1, PRKACA, NIPBL, FOXO3, SEPHS2, ZFR, CTNNA1, DIAPH1, THOC5, ZMIZ2, TFG, ZBED5, CYP27B1, SLTM, H1-2, RIOX2, SLBP, DDA1, GNA13, FOXJ3, SPAG9, AZIN1, MRPS15, RXRA, CYFIP1, DUSP4, CCN1, RPS25, C5orf22, DDX5, UPF2, RPL27A, GABARAPL1, PGGHG, POLR2J, SCP2, PRXL2A, SRRM1, AIMP2, AARS1, INTS7, IER5L, UTP11, CCDC12, IL17RC, GLUD1, EIF3D, BRIX1, CDKN1A, ERH, RPS9, EDA2R, LARP7, MAP7D3, XRN1, ATP13A3, MMGT1, DHX40, PRDX5, COPRS, FUS, MXI1, RHOBTB2, SH2B1, TSEN34, EEA1, VRK2, STAU2, TCEAL3, PDE10A, PDE4DIP, KCNAB2, RANBP17, KIF23, MKLN1, SHISA4, UBTD2, THOP1, PSME3, MRFAP1, STARD10, SKA3, UQCRH, CHML, RPL34, SDAD1, ITGB1, APLP1, NDUFC1, KARS1, CCP110, PVR, CPTP, TRMT112, MTMR1, CD2AP, OTUD6B, CXCL2, CCDC102A, MID1IP1, ZEB2, COMMD4, LOXL2, FGFR4, U2SURP, CROT, ABL2, VAPB, GNAQ, NINJ1, SMG1, LPCAT4, MET, PHTF1, SMARCA5, PARK7, NBPF8, DKK1, MZT2A, TGFBR2, SNAP47, ETS2, CACTIN, ALDH18A1, DAP3, PCED1A, VGF, MXD3, SH3BP5L, DCTN1, SEC63, MALSU1, POP1, CEP120, RHOA, DNAH5, KLHL12, PPFIBP1, DHCR24, EHBP1L1, RPRD2, ID1, HMMR, IGFBP6, TMEM209, SON, CAVIN1, MRPS18B, MT2A, PTGES, DYNC1LI1, ANK1, PLPPR2, BRAF, CD63, PDCD10, ENOSF1, RNF141, THOC1, BTG1, ESF1, PBXIP1, KIAA0930, USP10, PLP2, SNRNP70, FLCN, R3HDM2, CUL4A, MIS18BP1, SELENOW, LANCL1, CALU, G3BP1, DBI, PSMC1, THUMPD3, NDUFB8, MSC, LSM6, IL6ST, MVD, PLEKHA2, ARL6IP1, KLHL9, PARN, PRKAA1, DPP7, RPS27L, H2BC12, PUS7, NUP205, TNFRSF1A, KIAA0586, PM20D2, NOL8, PSMB8, MAPK1IP1L, GNB1L, ATP9A, CKAP2L, PLAUR, HDGF, SIN3A, UBL5, CNN2, LRP10, PLPBP, LGR4, BTN3A3, GPBP1L1, USO1, PLEKHA6, PHGDH, TMED3, YTHDC1, HGS, SIM2, XIAP, CCNG1, PPP1CB, RB1CC1, PAWR, TNK2, MRPL41, ARSK, CDK2AP1, CKAP5, GSPT1, FLOT2, IL6R, EXOSC8, DDX10, PLEKHO1, SFN, MORC3, THOC2, BLTP3A, CHSY1, RGS19, RNF40, SLC45A4, RB1, DCTN3, CABIN1, TSKU, RLIM, ULK2, CYC1, PGRMC2, DCBLD2, EP400, RMP64, ZCCHC7, CYB5R1, DICER1, ACTL6A, REPIN1, SH3TC1, AATF, SREBF1, CALR, RRP12, LASP1, ORAI2, MPLKIP, ENTPD5, CLDND1, GBA1, CRYBG3, CORO2B, EFNA1, WHRN, PUM1, HSD17B10, NUP98, SEL1L3, GEN1, HSPB1, BRCA2, WDR4, POLK, ANXA1, ST7, PREB, TRANK1, EIF2A, APPL2, BORCS6, DNMBP, SLC16A3, MORF4L1, CDK1, MARK4, ATG7, RPS3, SNTA1, ACADVL, WDR43, PSMB4, HMCES, NFKBIA, RASAL2, JUP, EGFL7, AMH, PDLIM2, FYTTD1, LRPAP1, ECM2, ANXA2, TCF12, FERMT1, HDHD3, STYX, CSE1L, EPS15, LGALS1, SPDYE3, NAMPT, CCDC88B, ZRANB3, VRK1, LAMC1, RAB5IF, EXPH5, ELFN2, PIN4, ZNF292, SMARCC1, ZNF655, LAMP2, HK2, PAFAH1B2, SEC23IP, LRATD2, EPN1, ATP5MF, SLC7A11, EGLN1, ELF1, BAZ1A, PCGF5, NT5E, RECQL4, TRIM25, ODR4, MGAT2, RPS15A, MAP3K12, ETFA, DHCR7, BBC3, DUSP6, AKT3, GLIPR1, NDC80, TMED5, MOK, HEATR1, RRM1, BAHCC1, GART, MBD3, NRSN2, MRRF, SLU7, HMGCS1, PTMS, CTTN, AMMECR1, ITGA5, PITPNM1, UQCRC2, ATOH8, EZR, TUSC2, FBXO30, ATP6AP1, HAPSTR1, RAB6A, LAGE3, TXNDC17, RPS12, NGLY1, PA2G4, OGT, SLC30A1, ATXN7, POLR2F, GMPS, SZRD1, PSME2, CDC42BPB, PACS1, CALM2, ASS1, LAMB3, PLAA, TMPO, HNRNPAB, POR, FANCL, ATP5MK, PPP2CA, TPRA1, SF3A3, LIPA, IMMT, RCC2, COX8A, NUP214, ASPH, CTDSPL2, TRMT2A, VIM, HAS3, TNKS, TSEN15, CXCL8, PDS5A, TEDC1, CAST, FANCD2, MYBL1, PLCD3, NPC2, THBS1, RPL7L1, COL12A1, LCOR, CREB1, FASTKD2, TRIM3, ATOX1, MRC2, CXCL3, PCNX2, DDR1, WASHC3, POLR1B, GMPPB, PIDD1, PDSS1, SCD, MYPOP, GPHN, MAPK3, U2AF2, ABHD3, SLC7A1, CFL1, KCTD9, DNAJC22, CCND3, SEPTIN11, PTBP3, PNKP, GCNT3, ZFYVE27, NOL10, CACNA1G, RRM2, NDUFB2, SLC35F5, PPP2R1A, CLIP1, TPP2, PLIN3, PMVK, TOB1, BNC1, SNX6, RO60, SCRN2, PSMC5, H1-0, CEBPG, MYO1B, TOP2B, SEC61G, ESRRA, SNORC, PFN2, PHF10, ZKSCAN1, SS18L2, TSPAN15, PDCL, CD82, TRMT10C, SLCO2B1, HNF1B, SBF2, SUFU, CDIPT, CWC22, FGF2, CREM, TMEM87B, TRIM14, RBM26, EFL1, UQCRQ, AP2B1, HOXB13, HMGA2, UBE2S, COX6B1, ZBED1, OGFR, ITGB5, NXPE3, MTX3, PPIL3, PPP1R9B, PPP1R15B, GSE1, BARD1, RRP15, DCAF17, CPEB2, WFS1, TSR1, PRKCD, USP15, PIBF1, ACOT2, PHPT1, TUBA1C, OLFM2, RAB24, CTDSP2, QSER1, DDAH2, LSS, ZNF664, ELP3, RPLP2, MYO5B, SPINDOC, MTR, CENPU, RGMB, FBXL19, NDUFA2, ZNF488, SGMS2, AKAP9, ARHGAP18, CDC16, LRWD1, LYPLA1, SNX14, CD55, GNAI3, MKRN2, FRA10AC1, GMPR2, RAB5C, FBXO45, PPHLN1, E2F4, NXF1, OTUD4, CANX, DENND5A, IRS1, MAT2A, NPIPB5, LITAF, SLC38A12, CHD3, HSPE1, BAX, RFC1, NLN, NQO2, RFX5, NUP107, JMJD1C, TRMT6, TFCP2, SNN, ZNF644, DNAAF9, ABHD17A, IPO5, GLO1, GLS, GPRC5C, SPTAN1, IFITM3, EPB41L1, TPM1, TLE1, USP45, ACSS1, SEMA6B, NBN, ECE1, MOB4, ILRUN, HLA-C, MKI67, GPATCH2L, SLC9A7, NEMF, APEH, NDUFV1, SPINT2, PLIN2, SLC25A37, ARHGAP5, VPS9D1, IL1R1, MLX, MTERF3, C1orf198, SMARCA2, TMEM37, FHL3, PYURF, NDC1, FAM219A, MTLN, MAP4K5, CYB561, UQCC3, SMG7, COPS2, SERPINH1, RHBDL1, PANK2, DPH6, RECQL, MARS1, GCC2, TBCK, RND3, MRPS34, VAV3, NOTCH3, NUP153, AK4, SPATA20, NSRP1, BAP1, RAB3GAP1, PRAME, MAK16, E2F1, PRKDC, VASP, B4GAT1, MTREX, RIOK1, RNFT2, COA6, CDCA2, FBXO44, USP53, AGPAT5, IMPACT, CLIP2, CD70, SCFD1, GOLT1B, RBM5, DOLPP1, MTA2, HNRNPA0, TAF5L, CHST12, NOTCH2
